Gene lists read by software from the paper's tables and supplementary files (Rummagene). Names were converted to human gene symbols, whatever the organism studied; row order is not kept.

Genes (9): ACE, BDNF, DRD2, DRD3, DRD4, FKBP5, MAOA, SLC6A4, TPH1
Column: DialoguesClinNeurosci-7-223.nxml--Gene
Caption: Pharmacogenetics of antidepressant drugs and candidate genes. SERT, serotonin transporter; 5-HT2a, serotonin receptor 2A; TPH1, tryptophan hydroxylase 1; Gβ3, G-protein β3 subunit; NET, norepinephrine transporter; MAO-A, monoamine oxidase A; DRD2, dopamine D2 receptor; DRD3 D3 receptor; DRD4, dopamine D4 receptor; ACE, angiotensin-converting enzyme; BDNF, brain-derived neurotrophic factor; FKBP5: FK506 binding protein 5SERT5-HT2ATPH1Gβ3NETMAO-ADRD2DRD3DRD4ACEBDNFFKBP5

Paper: PMC3181738
